Gene lists read by software from the paper's tables and supplementary files (Rummagene). Names were converted to human gene symbols, whatever the organism studied; row order is not kept.

Genes (5): FOXM1 HDAC2 KIFC1 MBD2 TACC3
Column: 41418_2023_1140_MOESM1_ESM.docx-0-Gene_Name
Caption: These results were further validated in an independent breast cancer dataset, GSE25066 (Supplementary Fig. **S1A–D**)  Supplementary Information

Genes (8): ACTB APAF1 CDKN1A CDKN2A DAPK1 HPRT1 KIFC1 TACC3
Column: 41418_2023_1140_MOESM1_ESM.docx-1-Gene_Name
Caption: These results were further validated in an independent breast cancer dataset, GSE25066 (Supplementary Fig. **S1A–D**)  Supplementary Information

Paper: PMC10154422
